Gene lists read by software from the paper's tables and supplementary files (Rummagene). Names were converted to human gene symbols, whatever the organism studied; row order is not kept.

Genes (11): MTNR1B MMP2 RELA AHR GSTP1 RIPK2 DUSP3 MTOR STAT3 XPO1 MCL1
Column: molecules-28-01675.nxml--Target_ID
Caption: **Table 4**  Potential molecular targets of compound 9STAT3NFKBCRM1PI3KMTORGSTP1AHRMTNR1BRELAMMP2RIPK2DUSP3MCL1

Paper: PMC9964404
